Paper: PMC7850330
Source: Rummagene, which extracts columns of genes from supplementary tables. Genes are given as human symbols even where the study used another organism, and not in the table's order.

Column: IDRD_28_1872741.nxml--Formulation; IDRD_28_1872741.nxml--Formulation_code
Caption: Appearance, pH and viscosity of different nanoemulsion formulations are displayed in **Table 2**  Appearance, pH, viscosity and %EE of the co-loaded loratadine/sulpiride nanoemulsion formulationsloratadineF1F2F3F4F5F6F7
Genes (5): ATP5PF F2 F3 F5 F7
